Source: Rummagene, which extracts columns of genes from supplementary tables. Genes are given as human symbols even where the study used another organism, and not in the table's order.

Genes (8): CD14, CD19, CD34, NGFR, NT5E, PECAM1, PTPRC, THY1
Column: 12967_2015_Article_717.nxml--Antibody
Caption: (FITC), phycoerythrin (PE) or allophycocyanin (APC)-conjugated mouse anti-human antibodies and corresponding isotype controls (Table **1**)  Antibodies used for flow cytometric analysis of isolated UC- and BM-MSCsAnti HLA-DR (MHC II)Anti-h/m/rNG2/MCSPCD105CD14CD140bCD144 (VE-Cadherin)CD19CD271CD31CD34CD45CD73CD90Mouse IgG1Mouse IgG2a

Paper: PMC4641400
